Paper: PMC11880387
Gene lists read by software from the paper's tables and supplementary files (Rummagene). Names were converted to human gene symbols, whatever the organism studied; row order is not kept.

Column: 41467_2025_57332_MOESM4_ESM.xlsx-MRC01-Unnamed_6
Genes (8): ERGIC2, FBXO7, GSK3A, MAPKAP1, MLLT3, RPN2, SMARCE1, UBE2D3

Column: 41467_2025_57332_MOESM4_ESM.xlsx-MRC08-Unnamed_6
Genes (10): ARID4A, CTC1, DEAF1, KANSL1, KIF1B, MBNL1, RNF157, SCML4, TAOK1, URI1

Column: 41467_2025_57332_MOESM4_ESM.xlsx-MRC21-Unnamed_6
Genes (23): ASXL1, CAPN1, CARD8, DCAF7, EDC3, EPB41, GRK2, ITPKB, JAK3, MGAT4A, NOS3, PTEN, RABGAP1, RTCA, SLC37A1, SLC6A16, STAT5B, TP53BP2, UQCC1, ZNF217, ZNF277, ZNF500, ZNF580
